Source: Rummagene, which extracts columns of genes from supplementary tables. Genes are given as human symbols even where the study used another organism, and not in the table's order.

Genes (13): ABCA1, ABCG8, DHCR24, DHCR7, FDPS, GAPDH, HMGCR, HMGCS1, LDLR, LSS, MVK, SQLE, SREBF2
Column: mmc1.docx-0-Targets

Paper: PMC12182261
